Paper: PMC9822106 (part 101 of 178)
Source: Rummagene, which extracts columns of genes from supplementary tables. Genes are given as human symbols even where the study used another organism, and not in the table's order.

Column: pcbi.1010761.s009.xlsx-Epi_GEMs-V3386
Genes (45): ZDHHC2, VWA1, CEP192, ATF7IP, LZTR1, VPS9D1, DRC12, PMS1, INPPL1, CDK11A, TSC22D2, RELL2, N4BP1, DIPK2B, DPY19L3, MAP4K4, SAT1, PARP10, CLEC14A, REL, CNEP1R1, GGT1, SNIP1, GDPD5, SCYL3, PRCP, ATXN2, BCO2, MEST, USP21, ERRFI1, CD248, LIMA1, RSAD1, PBRM1, ITGAX, ATP6V0A2, AASDH, TNF, ATOSB, KLHL3, TCTA, COG2, RAP1GAP2, DKK3

Column: pcbi.1010761.s009.xlsx-Epi_GEMs-V3387
Genes (43): ENGASE, SETD1B, ENHO, GPM6B, RNF4, ABHD18, EXOSC6, ICOS, TFRC, NRAS, ZNF264, SRGAP3, TMT1A, MYO5A, EXOG, CLASP2, MED13, CIC, AGER, KIAA1328, SIN3A, MMP1, SF3A1, PCOLCE, ICAM1, OGFRL1, KLHL27, HBA2, CCDC191, S100P, GFI1, GPX2, AKAP8L, FRYL, CBR4, SLFN12, CHD1L, C1orf162, DRC12, JHY, HSPA1L, ZNF14, OLFML3

Column: pcbi.1010761.s009.xlsx-Epi_GEMs-V3388
Genes (40): ZNF571, TRIB1, REV3L, CASP10, ZNF467, ZNF510, MARCO, RPP21, CXorf38, BBS9, YBX3, CXCL2, BLOC1S6, TAFA2, RAB3D, DNAJC16, ST8SIA4, CCDC50, LYRM1, PGAP1, MAN2A2, BCL6, COCH, OTUD1, MYB, LMOD3, SSBP2, VPS52, ZHX2, CES1, JADE1, NAAA, CXXC5, SLC5A3, TPD52, STAT2, SERF1A, MLKL, ALDH2, SYCE1L

Column: pcbi.1010761.s009.xlsx-Epi_GEMs-V3389
Genes (43): GRK3, INPP5B, USP22, ENC1, BCAT1, MOAP1, ALDH3A1, MMP23B, BMI1, BLTP1, REM2, GNL3L, ZAP70, ARAP3, NVL, GZF1, PHLDB3, ECM1, TIPARP, CLASRP, ZNF512, RPTOR, SYNE1, FBXL4, MED1, AKR1C1, ACTA1, PROB1, R3HDM1, NUP107, LHPP, C19orf38, TFF3, TMEM60, TMEM191C, CCL17, ZHX3, KLF9, FBXW8, KANSL1L, S1PR2, CHD7, GATA2

Column: pcbi.1010761.s009.xlsx-Epi_GEMs-V3390
Genes (46): MCOLN1, FOSL2, PDGFA, NR2F2, COL5A2, LRP1, PEX6, USP18, C6orf136, CHMP6, SYNPO2, N4BP3, CYP24A1, SERTAD3, YTHDC2, NACC2, LETM2, FDCSP, INPP5F, TAOK2, JAK2, TCEANC2, ZNF230, PRR12, TFDP2, ZBTB41, WDR83, SMIM22, MAP1LC3B2, CLK4, BEX3, UXS1, SERPINB2, APOBEC3F, ALS2, ISG20L2, H2AC6, ZNF142, EIF2AK3, MYL2, EEIG1, PHF21A, ACER3, APOBEC3D, PPIC, SIRT1

Column: pcbi.1010761.s009.xlsx-Epi_GEMs-V3391
Genes (48): GTF2IRD2B, PRRC2A, PNP, EPB42, MBTPS1, PTAFR, SUCO, PIK3C2B, POU5F2, RBM33, CXCL10, SYT15, TAPBPL, CAAP1, TRMT10C, PARP8, MZB1, B3GNT7, PRRX1, TMEM87B, CCDC126, LYRM9, MFHAS1, POLL, SLC39A8, ACTA2, SHC1, ENO3, PTBP2, TCIM, PGAP3, MAOB, ITCH, DSE, TNRC6A, CD177, SYNE1, DNAJB4, INTS6L, ICE2, LACTB, PCED1A, ZNF148, CD69, RUNX3, RAB5B, CCNB2, KLHDC1

Column: pcbi.1010761.s009.xlsx-Epi_GEMs-V3392
Genes (46): GPR146, KIF19, FXYD3, TRIB3, TUBB2B, ZNF100, BDKRB2, CACNA2D4, MOSPD2, SMAGP, SUPT20H, GOLGA7B, CA13, ZC2HC1C, CCNB2, VAMP1, DNAJB1, CXCL12, RNASEL, SERINC5, AP5B1, ALKBH6, ZNF230, CDKN2A, PAXBP1, SLC9A9, NPIPB5, FBXO11, AQP1, TP53I11, TMEM106A, AGR2, ABCC10, CD96, FTH1, QPCT, CNOT8, CEPT1, PDZD8, KLRF1, MAN2A2, RNPC3, CCP110, RAF1, AREG, F8A1

Column: pcbi.1010761.s009.xlsx-Epi_GEMs-V3393
Genes (44): SYT15, KRT18, GCC1, ABLIM1, BPGM, SCN1B, USF1, ZNF793, WWP2, PHLPP2, SYS1, DMGDH, PNPLA8, RCN3, MAGIX, TCF7L2, PBX4, ALDH5A1, SAP25, ARID2, DOCK11, LRRC37A2, INAFM2, ASAP1, USP21, ZG16B, ARID4A, BAG5, RNF168, RFWD3, DYNC2I1, PRKCE, GALNT2, PCNX1, HHAT, RNF138, BNIP3, KANSL1, LGALS8, BTG1, CCL5, RC3H1, FXYD1, VRK3

Column: pcbi.1010761.s009.xlsx-Epi_GEMs-V3394
Genes (46): TSPAN5, BICRAL, ZEB1, IFI44L, PIEZO2, DCP1A, TMEM229B, SLC33A1, TREM2, ATP6V1E2, FABP3, AP1G2, LRRC28, ATG16L1, TBC1D31, WDR11, BIRC5, ETFBKMT, ITGAE, TMEM191C, CHIT1, MR1, MXI1, ADHFE1, UBR2, TOPORS, DKK1, PRKAR2B, EAF2, RBM15, TRIM14, SMAD3, COG1, CFAP410, MIOS, FSTL1, CWF19L2, UGGT1, LCAT, APOL2, ZBTB24, ZNF487, RHCG, GNG2, FEM1A, CLEC16A

Column: pcbi.1010761.s009.xlsx-Epi_GEMs-V3395
Genes (44): SIDT2, TRPM2, KCTD7, SELENOO, EIF3C, SMOC2, RHOQ, GADD45G, TRAPPC5, OTULIN, SKIC2, IL23A, LRFN1, CHMP6, DTNBP1, TGM2, TNKS, PIGN, KCNK5, IGFBP5, H2BC21, VPS37B, FAM184A, KMO, NPPC, CIITA, FBLN5, ZCCHC18, TBC1D31, KRT6C, TGFBR1, HBEGF, SPON2, CCDC71L, ZMAT3, DUOX1, SERPINB8, SLC18B1, NADK, AASDH, GSTM3, UNC13D, FXYD1, RASSF7

Column: pcbi.1010761.s009.xlsx-Epi_GEMs-V3396
Genes (43): ADAP1, SLC2A13, CYB5R1, IRAK2, TNFRSF17, SAA2, CRKL, NRGN, GGT5, KRT81, ZNF514, VPS26B, HEATR1, CCPG1, RHOV, KRT86, KCTD12, RUBCN, MBTPS1, SHROOM1, PLEKHM1, H4C8, MAP1LC3B2, LGALS8, RBM14, MAST3, PCDH9, TBPL1, MAPRE2, HSH2D, SNAI2, RRM2, MAP3K3, ITPR1, SLC16A13, RSAD2, HOMER1, SLC35E3, TAOK2, ZNF142, SAMD10, CCDC126, FASLG

Column: pcbi.1010761.s009.xlsx-Epi_GEMs-V3397
Genes (48): ITGA2, NCOA6, IFI30, CYP2R1, TNRC18, CHST2, PIK3C2A, HSDL1, BLTP1, MYO1F, SMG6, EOMES, NRAS, ZNF292, ACSS1, OBI1, CNNM3, ECE1, LCORL, RHOJ, ELF4, DXO, SLC6A16, OTUD1, PPM1M, RIPK3, ATP8A1, ID3, FBXO41, NCBP3, KIF19, POLR2A, JADE1, CDKN2C, TMED8, AHNAK2, CD2, MAP3K3, CEP85L, BMF, IGFBP4, TOR1AIP1, ZBTB18, SLC7A11, PEX6, ATXN7L1, CKB, SRBD1

Column: pcbi.1010761.s009.xlsx-Epi_GEMs-V3398
Genes (37): GMCL1, JARID2, ASPSCR1, CCDC170, RALGAPA2, AGMAT, DYNC2I1, NPEPPS, ZMYM3, KAT8, SLX4, GNA15, RAB27A, RIPK3, IFIT5, FCSK, CLASRP, ZNF527, EED, SCAMP4, ACAD8, ANKRD49, ZNF16, MRPL10, USP4, LY96, SNAI2, CLEC16A, TLR6, CFD, PABPC1L, CA11, ZFP30, NR4A3, ATP2B1, ABHD18, NADSYN1

Column: pcbi.1010761.s009.xlsx-Epi_GEMs-V3399
Genes (43): ARHGAP19, CEP128, DEPDC5, RNF168, ZNF331, MNT, SLC35E1, APH1B, CEP295, LST1, SPON1, FBRSL1, CCL5, PIM2, XYLT2, ASB7, PPIF, PDK4, MIGA1, USP35, THBS1, ORC2, TRAPPC9, PDP1, EHMT1, CCR4, ANKRD17, SPATA33, RBMXL1, ITGB4, CCND2, KLK10, CENPF, WDFY2, CNOT8, SNRNP48, PIGN, LAMB2, ZNF397, SMCHD1, ETV7, SLC38A7, SOX9

Column: pcbi.1010761.s009.xlsx-Epi_GEMs-V3400
Genes (48): ZNF217, ARID3B, FBXO41, ZNF626, FUT7, SIRT1, CCAR2, USP9X, MAN2A1, APOBEC3A, WDR73, SLC30A7, TRIM52, RTP4, SELL, FBRS, SLC17A5, CBLL1, TSPYL4, BLTP3A, SLC39A9, TNNT3, CRISPLD2, RELL2, MTO1, PLAG1, MAN2B1, LILRA2, C2CD3, STAG1, ALDH1A3, HIPK3, OSBPL7, RAB3D, SENP6, CNBD2, EPS8, ZNF628, BTN3A1, TUBB4B, NSUN5, YLPM1, HDAC4, PRRT3, TMED5, SLC2A13, TAF4, SLC38A12

Column: pcbi.1010761.s009.xlsx-Epi_GEMs-V3401
Genes (44): ID4, ANKHD1, TMEM170A, SIRPB2, ARL17A, CAPN3, VCPKMT, ZNF780B, CWC25, CACNA2D3, RXRA, TNIK, TMEM200A, TRMT13, MTFP1, ZEB2, MAP3K10, ABCA7, AKAP7, JAG1, ATXN7L3B, SMG5, EML3, RBM22, FBXO46, RBSN, TTYH3, ARHGAP35, DICER1, ALDH3A1, GPR146, GTPBP10, CCL17, NID1, USP19, ZNF600, URI1, EEIG1, MMS22L, ITK, ALS2, MTHFSD, PHLDA1, ZNF770

Column: pcbi.1010761.s009.xlsx-Epi_GEMs-V3402
Genes (42): ESF1, KRT6C, ZEB2, DOT1L, RANBP10, AVL9, ACE, MEF2D, ATXN1L, TSC22D1, CLASRP, USP38, ZKSCAN2, TPK1, ZNF780B, ZFP90, ATM, ST3GAL6, ZNF865, CD200, PROX1, KRT8, SOCS1, VPS37B, ZNF143, RAB33A, MTUS1, LY75, EML4, RPGR, JOSD1, GON4L, RNF14, NVL, ALG13, FHIP2A, RBM22, PLOD2, BEX2, TNFSF14, SERPINF1, PREPL

Column: pcbi.1010761.s009.xlsx-Epi_GEMs-V3403
Genes (42): CXCL3, ZNF76, C2CD3, KLF5, ZNF865, PIAS3, FAM76B, CD8A, GPR68, ROBO4, PGAP1, MGST1, CEP290, C6orf136, RNF170, HYCC2, PIGG, NR5A2, VPS53, ENDOV, CNEP1R1, NUP58, P2RY11, ZNF184, MMP2, IL33, TLE4, USP20, RNF19B, RPS6KC1, DUSP28, HVCN1, CENPM, CRCP, RUNX3, PYGO2, AFTPH, LRG1, HAS2, TMEM140, DSE, CNOT10

Column: pcbi.1010761.s009.xlsx-Epi_GEMs-V3404
Genes (47): LEPR, UNC13D, EFEMP1, HPS3, HYCC1, FOXP4, S1PR5, LEAP2, POLM, KIZ, PSCA, CWC25, TMEM192, GK, NAIP, TMSB15B, GDPD1, IQCB1, MAP3K8, DEFB4A, TMCO6, EPHA2, ZNF318, ARHGAP29, SF3B3, CNNM3, SEL1L3, UBR5, MMP19, ORC2, AP1G1, ZNF654, RAB4B, SNAP47, MYADM, SKIC3, CCDC126, PROCA1, STXBP6, TNNI2, ZNF780B, NR4A3, RPGR, SH2D3A, KAT7, GDF11, PLPP1

Column: pcbi.1010761.s009.xlsx-Epi_GEMs-V3405
Genes (43): PAQR7, NPAT, CSRP2, XRCC4, ZNF517, CPPED1, SCPEP1, SESTD1, PPP1R9B, ZC3H10, TYW5, MT1H, LRRN3, SPP1, ASGR2, ZYG11B, SPOP, GDAP2, REV3L, C5orf22, CTTN, DGCR8, JAZF1, YJEFN3, SOCS1, DIS3, ZFYVE26, ARPIN, GPR132, TACSTD2, MED29, B4GALT5, AP5M1, ITCH, ZMYND8, USP12, NFIL3, ADM5, HMOX1, SHROOM4, CBFA2T3, C2CD3, GAPVD1

Column: pcbi.1010761.s009.xlsx-Epi_GEMs-V3406
Genes (44): PRCP, KAT6A, PILRB, TTC21B, GZF1, SLA, OSTM1, FLCN, DAB2, WRN, MAP3K7CL, ZNF684, SWT1, SNIP1, ISLR, CTCF, ZNF554, MAST4, ATOSB, LY6K, FAM24B, SPRTN, TTC38, BRD10, TCAP, SPOCK2, IFITM3, RNPC3, SORL1, VPS13C, MAFK, CLCN5, MAP3K7, RNF170, SAA2, KIAA0513, ARHGAP35, VPS41, PSEN1, RGS14, FRYL, APOBEC3F, ZBTB43, TWIST2

Column: pcbi.1010761.s009.xlsx-Epi_GEMs-V3407
Genes (42): TNFRSF8, IRAK1, INPP4A, NRP1, GSTM3, SPMIP4, EBLN2, U2AF1L4, PHKA2, GALNT2, NAA40, CCNL2, WBP2NL, TRAPPC14, SYNE2, BACH1, AGGF1, SOSTDC1, TMEM131L, ZKSCAN1, CCDC126, SSBP2, DNAJB1, NR2C2, ACTA2, MAP1LC3B2, PLCE1, NCCRP1, CLN3, TMEM161B, UBR1, ANKRD42, KAT6A, KIAA0040, FBXW7, WNT10A, RXRB, SH2B3, IVNS1ABP, XPA, MOAP1, AGFG2

Column: pcbi.1010761.s009.xlsx-Epi_GEMs-V3408
Genes (42): NR2F1, OAS3, XAB2, TAMALIN, CCDC144A, NADK, TMEM88, PDE4A, GJB2, UNC119, SEMA4A, MINDY2, LRRC14, CSF1R, CMPK2, PLAGL1, AP1G2, ZNF227, TAGLN, SACM1L, OLR1, ELF3, KIAA0586, HASPIN, GARRE1, GNG7, APOLD1, USP36, RBM27, NPDC1, FOXK1, GPNMB, GSTP1, NAIF1, ZNF407, GLUL, ERN1, RAB30, NPTN, RTKN2, NCOA1, ZNF317

Column: pcbi.1010761.s009.xlsx-Epi_GEMs-V3409
Genes (42): CYB561D2, STAM2, LDLRAD4, PLCL2, ORC4, MATN3, MCTP2, SPINT2, SPTY2D1, BRD3, MIA2, NISCH, LYG2, QSOX1, GON4L, PRKAG2, CDK5RAP1, ZNF397, ANXA3, CCNB2, TIFA, SORT1, TAB2, ZNF684, ERAP1, NKAPD1, USP21, CHML, VMAC, MYL2, TMED5, TFRC, PSTPIP2, TNKS, NBPF11, IRGQ, AGAP9, CACNA2D4, IGFBP3, THY1, FOXJ2, ZNF891

Column: pcbi.1010761.s009.xlsx-Epi_GEMs-V3410
Genes (45): NLK, S100A11, CMTM4, VRK3, RHEX, ZNF304, NPEPL1, ANAPC1, TRPM7, MTMR3, PSD4, RANBP9, PLPPR2, ERCC6L2, POFUT4, PIP4P2, BCAM, SYNE2, PRICKLE4, VPS13B, TEPSIN, POU2F2, SERPINE2, MINDY1, N4BP2, ST3GAL5, OSBPL11, MIDN, STIM2, SF3B3, ELL, HDAC9, MAN2C1, CALCOCO1, SPP1, MRPL38, SERF1A, QRSL1, SBSN, APOM, PHF8, CRTC3, KDM3A, LYPD3, ARHGAP29

Column: pcbi.1010761.s009.xlsx-Epi_GEMs-V3411
Genes (46): SERPINB9, GPCPD1, IL11RA, MTRFR, ZNF703, PLCH2, ZNF451, HUS1, KLF5, FAM110A, CWC25, GGT5, KRT8, MEMO1, ATP10D, POLR2J2, MRPS31, HEXIM1, ZNF236, OTUD5, SHLD1, JAM2, SAMD8, ITIH5, SOS2, REL, SLC7A5, CCL20, STC1, MAN1C1, ZNF350, UMAD1, NUAK2, IGF2R, GNLY, CD4, PEAR1, MED14, CYB5R1, PBX4, KCTD7, ZNF517, CENPM, ALG13, TNFRSF1B, R3HCC1L

Column: pcbi.1010761.s009.xlsx-Epi_GEMs-V3412
Genes (44): HIPK1, MED13L, ZNF136, TMEM91, DGCR8, HERC3, RSAD2, CNNM2, OCEL1, AHR, CUX1, BTN2A1, GLUL, SMARCA2, TSPAN2, LRFN1, MAGIX, ZNF551, PATL1, BEX2, DUSP6, ZNF793, DUS2, TUBB2B, ZNF429, RBM43, SESN2, RRM2B, STAM, MBOAT7, EPS8, PDP1, SPATA13, MADD, VIPR1, IREB2, RPRD1B, GOLGB1, PIK3R3, C2orf42, ANAPC1, RBP1, EPCIP, TLE1

Column: pcbi.1010761.s009.xlsx-Epi_GEMs-V3413
Genes (42): NCOR2, ELL2, RASA4, CAPRIN2, CXCL3, ACAP3, RBM45, SCRN2, SIRT1, ZNF592, ZNF587, ELF4, SLC35E2B, CDK13, PPOX, CDKN2C, OSBPL10, CWF19L2, CXCL10, ZSCAN16, ZNF212, DENND2D, XAB2, CAMK1D, F8A3, GPD1L, FBXW11, CD68, ZNF573, PPP2R5A, RDH13, ZNF841, TCEANC2, TRAT1, ABAT, PI4KA, BCL2L11, DPEP2, AKNA, ANKS3, PRR14, NNT

Column: pcbi.1010761.s009.xlsx-Epi_GEMs-V3414
Genes (44): PARP8, ATP6V1A, MX1, BST1, CLEC7A, MLLT3, MMS22L, IL1RAP, NAA40, GRHL1, C6orf136, MXD1, LENG8, NPLOC4, ZNF7, SPAST, TRMT1, KDR, ACTN1, STXBP4, DCAKD, TMEM192, PLAGL2, VPS13C, TMEM87B, RBM41, LIG4, MAST3, CXCL3, SLC16A3, VCPIP1, VAV1, KLHDC4, RANBP10, COL14A1, PIK3AP1, XRCC4, ZMYND8, CCL20, XKR8, INPP5A, AP4E1, CTBS, NBPF19

Column: pcbi.1010761.s009.xlsx-Epi_GEMs-V3415
Genes (43): H4C5, HERC1, OSBPL5, LPAR5, NPC1, SLC18B1, NEIL2, ST3GAL5, COQ10A, MAP3K8, AURKB, RCOR1, HCK, ZC3H4, SERAC1, WDSUB1, ZNF253, OAS3, ABHD13, DIAPH2, TPM2, PCID2, LTA4H, POLG, USP20, CXXC1, FBXO42, ADAT1, JOSD1, DCP1A, SPNS3, MBTPS1, TGM2, TMPRSS6, SH2B2, SOWAHD, MYCL, RGS16, STRN3, SERTAD3, SPRTN, MGST1, ATP11B

Column: pcbi.1010761.s009.xlsx-Epi_GEMs-V3416
Genes (43): RNF169, GATAD1, STAU2, ESYT2, PCLAF, VPS52, GTF2H2C, TDRD7, ZNF350, NFX1, APOBEC3A, ZNF845, NT5C3A, SKIC2, CHRNB1, KRT7, TRIM59, ZFAT, TVP23C, ZBTB7B, ATP10D, ARHGAP27, NFYA, SERINC2, SERTAD3, DTNBP1, HECTD4, DGCR6, CASC3, C1orf54, IGF2R, IQSEC1, ZNF605, ZNF638, GOLGB1, NFKB1, SNX22, RIF1, USP22, SPARC, RBM48, USP11, SUZ12

Column: pcbi.1010761.s009.xlsx-Epi_GEMs-V3417
Genes (47): JCHAIN, LAMB1, ZNF345, KDM7A, SLC6A16, MCM7, RGP1, RAD17, S100A2, SUSD6, NT5C2, SECISBP2L, RFLNB, SPTY2D1, ZNF595, MLLT11, OTUD7B, GNPAT, NFAT5, TRPM7, NHSL2, SHLD1, ASPHD2, GMIP, TRANK1, EML4, NAA40, OSTM1, SEMA6A, ZNF385A, TPK1, PTGER4, LIG4, FCGBP, HDAC9, ACAD8, CNFN, SLC25A30, PPM1K, NATD1, SMIM14, TBC1D15, UPK1B, PTGS2, CCL21, PPP2R5E, CCDC50

Column: pcbi.1010761.s009.xlsx-Epi_GEMs-V3418
Genes (44): NKG7, PLCH2, TENT4A, STRIP1, STIM1, GFOD1, STMN3, USP11, HPS3, CCL5, SPRR3, KIF3A, BTN3A3, KIZ, CGAS, XPC, COL1A2, KRT4, GNA15, SLC35A1, SENP3, RAPGEF2, HSH2D, CCDC9, MTHFSD, NHERF2, H2BC21, DDIT4, N4BP2, QPCT, ATG7, NCOA7, SUSD1, CNOT10, ANKRD42, HSD17B7, ZNF44, ARHGAP1, ATMIN, ZNF41, NUP50, MBD3, TRMT6, TFCP2

Column: pcbi.1010761.s009.xlsx-Epi_GEMs-V3419
Genes (45): ASB1, ANKRD35, SERINC2, IER5L, TANGO6, PRSS27, RASSF7, RNASE6, MACC1, TIFA, TSPYL2, ELAPOR1, PRELP, ZBTB39, ZFAND2A, NFE2L3, DEPDC5, PLCE1, NOTCH2, TAF13, C15orf40, SMG6, CCN1, ZNF296, GAS1, CPNE2, MRE11, CEP170, TLR5, LAMP5, LYSMD3, UBE2V1, C2orf68, ADAMTS6, LGALS2, DXO, MICB, SIRT1, ZNF518B, AQP3, TBP, FIZ1, CES4A, MINDY2, FBXL5

Column: pcbi.1010761.s009.xlsx-Epi_GEMs-V3420
Genes (46): HSP90AA1, PIK3CB, DGKE, TM4SF1, RASSF3, ZCCHC7, SERF1A, RHOV, ARRDC4, METTL22, UBE2Q1, WDFY2, EPG5, ZNF417, BRAF, ATG16L1, ANAPC1, VEZF1, TTC21A, HDDC3, OBI1, ZNF227, ZNF354B, FRS3, NDOR1, LPGAT1, GRIPAP1, B3GAT1, ATXN7L3B, PPWD1, RNF14, IL2RB, ABCA1, GNS, LPCAT1, COL17A1, DGAT2, NPAT, RIGI, CYSLTR1, NOMO3, INTS3, ZNF701, FNDC3B, SCN9A, TMEM131

Column: pcbi.1010761.s009.xlsx-Epi_GEMs-V3421
Genes (44): TXN, FMOD, SRD5A3, ZNF362, RND1, IRAK3, AGTPBP1, SZT2, SLC33A1, NPHP3, SLCO4A1, ZNF624, ZDHHC21, ANKS3, OSBPL5, FBXW7, CPSF2, FCN1, CD96, PPWD1, LRRC58, SGK3, CDKN2AIP, UBAP1L, ALG6, SLCO2A1, ZEB1, NPAT, SMIM22, CLCN5, SPNS2, ARHGAP25, THBS4, C9orf72, CMTM2, SPON1, PPM1N, HUS1B, NUP160, HCAR3, CAMK2D, PLAAT2, OLFML2A, LGMN

Column: pcbi.1010761.s009.xlsx-Epi_GEMs-V3422
Genes (47): DMTF1, MZB1, C5orf22, KCTD21, PHACTR4, IKZF4, F3, TOGARAM1, SH3TC1, EPC2, KIAA0319L, DGKA, CABLES2, TRUB1, STC1, NUP107, STAG3, ARNT, POFUT4, TSPYL4, MLKL, UBXN2A, ZNF776, PMEPA1, TNFRSF12A, LRFN1, QTMAN, CXCL6, FGFBP1, BGN, SRGAP2B, DOP1A, TNFAIP2, GMEB2, CALD1, SRRT, HIGD1B, TIGIT, ZNF74, DFFB, HDIP1, CHFR, RBM45, ACTA1, IL6ST, PLCG1, RNF6

Column: pcbi.1010761.s009.xlsx-Epi_GEMs-V3423
Genes (42): C16orf54, RFFL, MRPL53, A2M, RASSF3, ZNF230, HSPB1, UAP1, SERPINI1, PEX1, ASCL2, PREPL, MT1X, NFATC1, ZNF830, LTF, ZDHHC7, CXXC5, KIAA0040, MBTPS1, MTSS1, ANKRD35, SEMA4F, SYNJ2BP, CH25H, TTL, H6PD, IGIP, STAC3, PCNX4, ZNF587, PSD4, JARID2, IVNS1ABP, PTAFR, LTB, TNFRSF25, PHF6, EAF2, ZNF274, ADGRG1, CBL

Column: pcbi.1010761.s009.xlsx-Epi_GEMs-V3424
Genes (46): PLXDC1, DENND5A, PRKD3, DCP1A, SMAD5, SLC2A13, CHFR, ZMAT1, EGR1, COL18A1, ZNF562, VEGFA, CITED2, RIGI, ZNF225, AKAP10, SLC25A36, ZNF74, CMIP, LEMD3, BMAL1, SLC38A10, AARSD1, ZBTB39, ARHGAP1, ZNF142, GARRE1, PDGFRB, PEX6, ATG9A, TM4SF1, SMURF2, ATP8A1, NBPF11, RHOB, APMAP, USP21, XAB2, SETDB1, DENND6B, OAF, FOSL2, CD226, PLEKHA2, PROX1, ZBTB21

Column: pcbi.1010761.s009.xlsx-Epi_GEMs-V3425
Genes (43): RASSF2, KLHL18, RYBP, RALGAPA2, MORN3, COL6A1, CREB1, ZNF281, DLEU7, PRKRIP1, SPINK2, TBPL1, PALMD, RPS29, FAM53C, CCDC32, GPCPD1, ASPN, HEATR5B, ZNF700, NEK5, MED23, ZEB1, RGCC, IGIP, STX11, SERPINI1, HSDL1, AHI1, SMIM5, RNF4, HELQ, PER1, STRADB, KCTD18, CNNM3, MYL1, IRAK4, ZMYM6, PTGS2, ADGRE2, WDR73, SIDT2

Column: pcbi.1010761.s009.xlsx-Epi_GEMs-V3426
Genes (45): ARMC5, ADCY7, CCDC97, CFAP20, TP53INP2, SPINK2, ZNF585A, KDM4C, TMEM120A, SOX9, ABRAXAS1, CLN3, APOM, PLEKHA1, MED15, HECTD4, STIM1, KLHL12, RXRA, RBBP5, KRT78, SETD4, PLAC9, GSTM3, WAPL, KIF1B, POC1B, FHIP2B, NUDT19, PRCD, RIN2, SLFN13, USP10, INTS3, TMEM245, PLCG1, NUP43, SLC12A6, FGF7, LY6G5C, C10orf95, ANKRD37, PPP1R15B, MILR1, C19orf47

Column: pcbi.1010761.s009.xlsx-Epi_GEMs-V3427
Genes (45): ITGB6, TAS2R4, TMEM191B, ARFGEF1, RAPGEF3, CAAP1, ZBTB32, DCAF5, PXN, FBXO46, BEX4, HES1, TIA1, ITGA10, WRN, FUT7, ST3GAL1, SMIM14, PLEKHA2, PRKAR2A, SOCS2, IGIP, GSPT2, LAYN, KLF11, MYH11, LPL, IL4R, SLC9A8, ZNF420, SLC9B1, STC2, EBI3, POU2F1, C1GALT1, GRAMD4, LTN1, NAPB, AOPEP, STXBP2, SIRPB1, ECD, HSDL1, NEDD1, ZFR

Column: pcbi.1010761.s009.xlsx-Epi_GEMs-V3428
Genes (43): SFSWAP, HSF4, IL1A, PROB1, PLCG2, WIPF3, ESCO1, BEX2, HHEX, MOB1B, FAM8A1, OLFML2A, PRMT2IP, FOXK2, PLXND1, COL6A2, BAG5, TENT4B, GCA, YPEL2, GATD3, SEL1L3, MIIP, ZNF554, BROX, MYL2, RGS13, ZBTB24, TMEM63A, PPM1D, IRAK1, ANKRD49, ZC3H7A, PXYLP1, CDHR3, PPP1R3F, TENT2, ASGR2, ATP6V1B2, MIDEAS, XPO6, ZSCAN9, PRAM1

Column: pcbi.1010761.s009.xlsx-Epi_GEMs-V3429
Genes (44): KDR, DHX37, H1-3, IKZF2, HCAR2, DNASE1L3, JUNB, ZNF525, ST3GAL5, ABHD10, KLHL8, MTRFR, C3orf62, GDAP2, PLPP5, RUFY2, SYMPK, TEPSIN, S100A11, ZNF814, SMAD1, RFNG, C11orf71, PPP1R35, ITGB6, TTLL3, CLK2, ARL5B, PSMA6, CCDC50, ENGASE, GPR82, FST, XPNPEP3, NSMAF, SEC23A, RASGEF1B, STRBP, CDK13, FCRLB, ITGA1, TCF7, NVL, RAP1GDS1

Column: pcbi.1010761.s009.xlsx-Epi_GEMs-V3430
Genes (44): KDM3A, H4C16, SEMA3C, DIAPH2, POGLUT1, HBEGF, MED13, ZDHHC20, ZBED6, SLC16A3, MMS22L, SUPV3L1, TMEM107, R3HDM1, TMEM168, ZNHIT6, BANP, ZNF362, MLKL, CKAP4, TLE1, GRAMD1B, BORCS6, PER1, WIPF3, ARNT, ZNF91, ZMIZ1, MEF2D, RAB12, CWF19L1, STK38L, MEGF9, ANKRA2, RIPK2, SQLE, CCDC28A, QTGAL, SH2B2, LAMP5, FIG4, HERC1, PGGHG, DCP1A

Column: pcbi.1010761.s009.xlsx-Epi_GEMs-V3431
Genes (44): ZFP62, ZRANB1, MME, FBLN5, MBTPS1, ZNF77, DXO, NPHP3, PPP1R12C, SMG6, PALMD, SEMA6A, FBN2, MRPL38, HGS, GAN, ZNF563, TNKS, FXYD3, CDADC1, TRANK1, CYBRD1, UBA1, GATAD2A, TMEM116, PPFIA1, RNF146, CTSD, CGRRF1, IFIT3, AKT2, FAM117A, TNFAIP3, TGFBRAP1, ARPIN, NBPF19, CDK17, DYRK1A, UGDH, DST, MED17, ST8SIA1, CACNA2D3, PURB

Column: pcbi.1010761.s009.xlsx-Epi_GEMs-V3432
Genes (44): ZZEF1, LPAR6, ZSWIM1, MOAP1, CLCN6, KRABD5, CA5B, TMEM209, NPTN, ELK3, ACTG2, PABIR2, KRI1, SPAG9, ZNF212, ZNF624, MATK, SPEF2, PTGDS, ZNF813, SMURF2, CEP78, NR1D2, NFE2L3, LRRC14, C3orf62, HOPX, ISG20, ARRDC3, FPR3, CCNG2, LGALS1, GDPD1, DKK1, PTN, RAB27B, UAP1, PLEKHN1, TRMT1, CMKLR1, TYMS, EPS8, SLMAP, DEFB1

Column: pcbi.1010761.s009.xlsx-Epi_GEMs-V3433
Genes (46): ITGAE, MED17, SLC36A1, DHX58, CBX7, PIM2, SGMS2, SLC2A1, SAA1, CCDC126, E2F5, RIMKLB, POLRMT, IKZF4, KIAA0513, ZCCHC10, MID1IP1, OLFML2B, PSME4, PRKRIP1, SHTN1, TRIM4, PPP1R3D, ASRGL1, MORN3, TPPP3, LRIG2, NAMPT, STK11, PIDD1, MAVS, SNAPC4, GALNT1, ZNF554, FCF1, CNOT11, CRIM1, GARIN2, SENP7, USF1, PRKAR2A, MAP3K12, NOL9, PLA2G6, CUL3, LRRC37B

Column: pcbi.1010761.s009.xlsx-Epi_GEMs-V3434
Genes (42): SERPINB5, DGKE, RAB27A, LIN37, OXR1, NR2C2, MAL2, GBA2, LBH, JSRP1, MMP13, RNFT1, PCYT1A, CCR10, CUL9, FBXO34, RNF125, TRAPPC10, CNOT9, STRN4, KLF7, NEK4, GADD45B, KRT13, TRPV2, USF1, CNKSR3, B3GAT2, UBR4, RIC1, LRRC58, TSGA10, RANBP6, ATP6V1B2, RASGRP3, KRTDAP, SNX29, ZSWIM4, TIA1, IL33, LIPT2, GPX2

Column: pcbi.1010761.s009.xlsx-Epi_GEMs-V3435
Genes (41): DNAJC5, GNA13, ZNFX1, CTSZ, KLRD1, CREB1, BCL2L1, SPAG9, PARP6, SOS2, CLEC4A, WWTR1, WDR83, NEDD1, ATP1B3, NICN1, RRAD, DIS3L2, SENP7, GALNT1, SLC43A2, PRRT3, CCL3L3, SYNPO2, CHIC1, PITPNM1, CAPN3, BIRC3, FAM162B, SETD1A, GIMAP8, CCPG1, CLEC14A, UGDH, BCL3, RAB27A, UCN, RNF43, NBPF12, ARHGAP18, CD1D

Column: pcbi.1010761.s009.xlsx-Epi_GEMs-V3436
Genes (44): TUBA1A, HERC2, MAGT1, RBM12B, MTMR12, GAPT, NISCH, TRIM52, RHOQ, MDC1, BGN, CLK2, SETD5, TTC39B, CSF2, IFI6, ABHD14A, OLFML2B, SEC23A, MINDY1, ARRDC4, IKBKE, POSTN, UBE2Q1, KLHL28, SPOPL, DRAM1, ZNF484, RAP2C, GNL3L, EPS8L1, RNF130, XPO4, FBXL5, CEMIP2, S1PR3, MYC, CAMK1D, ZMYM6, LPCAT2, IL1RN, KRT19, HIC2, AHCYL2

Column: pcbi.1010761.s009.xlsx-Epi_GEMs-V3437
Genes (42): SLC7A7, SKIC3, ACCS, MCM3AP, ZNF595, ZNF284, ZNF668, CACNA2D3, ZC3H7A, EPG5, JOSD1, KRT75, SEMA6B, SOX9, LMO7, MCM9, THBD, NOL4L, TMEM255B, MICB, ATP9B, SCAPER, RFX5, FRAT2, GEMIN7, ALDH2, ZNF333, LY6D, MAGEE1, FKBP4, NHSL2, EIF4E3, ST3GAL2, WNT10A, PRR14L, RXRA, SGPP1, ZFP14, THAP12, SOS2, VPS8, PRKD3

Column: pcbi.1010761.s009.xlsx-Epi_GEMs-V3438
Genes (42): INPP5K, MOAP1, NLRP2, PTER, PPIF, POLR3A, SEC24B, TRIM4, HERC3, PLCL1, FOXO4, BATF, FAM13B, ITGA4, OTUD7B, BMAL1, ABCB7, SPIDR, STC2, SLC8B1, NICN1, SLC2A1, CCDC191, ZBED4, PLCH2, FAM174B, ZNF398, KLK6, ZBTB22, ATP11A, TCIM, HACD1, TAPBPL, GPR183, ARMC8, SH2D1B, LMTK1, RALGAPA1, C1R, PLIN2, FANCA, CCL2

Column: pcbi.1010761.s009.xlsx-Epi_GEMs-V3439
Genes (42): VHL, OVOL1, MNT, BBS2, CNNM3, INTS3, RBM10, BRD9, STAM, AGA, CCL5, HELZ, SYK, ULK2, SELENON, WFDC1, SFR1, LENG1, SH2B3, RBM45, SUN1, KDM3B, ZNF557, POGZ, JARID2, ZBTB37, CCL2, FAM53B, ING1, DUSP22, PCGF3, SFMBT2, ARPIN, G2E3, ARMH3, KRT6A, PROCA1, PCLAF, CYB5R5, DUOX1, GPC3, ITGA5

Column: pcbi.1010761.s009.xlsx-Epi_GEMs-V3440
Genes (39): VPS13A, SMIM8, INTS6L, CA2, CLASP2, KRT14, TMEM60, GALK2, SHISAL2A, PPM1L, MYBL2, MFHAS1, YY2, TM4SF18, FUT7, PRRT2, PHKG2, TASOR, HSPB8, COL7A1, KRTDAP, UNK, FICD, ARL8A, SAMD4A, ALDH1A3, USP20, TASOR2, LHPP, ICA1L, RESF1, FAABTP, ELF4, NDRG1, FEZ1, NRF1, CENATAC, HIC2, SLC26A2

Column: pcbi.1010761.s009.xlsx-Epi_GEMs-V3441
Genes (43): BCLAF3, PURA, FAM169A, PLCL1, ZNF211, S100A6, LAMB2, PECR, CYRIA, CXCL17, ANKRD22, PAQR7, STARD4, COL6A2, VWA1, TM6SF1, KLK6, EGR2, BNC2, SECISBP2L, MAGIX, MMP12, ZNF92, ITFG1, KLHL18, SCX, TUBB6, SYNJ1, SLC2A1, TMEM143, CNKSR3, KCNE3, TREM1, CPSF7, XBP1, MED23, BTN2A1, DENND1A, RXRA, PROB1, IRGQ, CDADC1, LPCAT2

Column: pcbi.1010761.s009.xlsx-Epi_GEMs-V3442
Genes (42): METTL15, HP, FAM110D, SLC45A3, RNF24, LHFPL6, SETD2, FBXL5, CD81, AMMECR1, DYRK1A, COL6A3, SSBP2, CASD1, LIPH, ZBTB37, ABHD14A, RIPK2, HARBI1, SNX20, MCOLN1, DENND3, FBXL17, VEZF1, BOLA2B, EGFL6, TGFB3, RAD1, KLC1, H6PD, HIVEP2, ZNF230, CXADR, ARFGEF1, AGFG2, AP1AR, THAP6, TBK1, RDH11, KDM4B, ABCA2, ATF3

Column: pcbi.1010761.s009.xlsx-Epi_GEMs-V3443
Genes (45): RAB13, METTL15, VPS54, CEP192, TBC1D20, DGKA, TOPORS, ZNF786, ZNF829, XCL1, ZBTB49, TMEM100, OPA1, TTC31, NXPE3, MIS18BP1, CHM, AARSD1, CSTF2T, ZNF335, IL6, VPS41, MILR1, EXOC4, H1-2, TOX, MMP23B, SLC16A11, FHIP2B, RHOU, IL1R1, PAGE2, SLF1, ZNF318, THBS4, CIPC, CYGB, STAT5A, SACM1L, SORD, RNF43, AGGF1, TPCN2, GSK3B, STRN3

Column: pcbi.1010761.s009.xlsx-Epi_GEMs-V3444
Genes (43): PPP6R2, CUL4A, SDR16C5, PRSS27, ZNF251, FAR1, ZFP90, GPALPP1, CCNB1, TMEM40, C5orf22, SOX9, APOBEC3F, PRRC2A, TEP1, ATP6V0A1, EHMT1, SCAMP1, GTSF1, LAMB2, LDLRAD4, CCL3, QTGAL, OMA1, DBF4B, CLDN1, FLCN, MYC, PILRA, KBTBD8, JAML, SLC9A6, NIBAN2, SMCHD1, TLR2, COL9A3, ZNF570, VPS8, GOLGA8B, TTPAL, OVOL1, DNAAF2, TTLL3

Column: pcbi.1010761.s009.xlsx-Epi_GEMs-V3445
Genes (43): ZMYND8, HPS1, PGGT1B, MTMR10, FOXK2, TINAGL1, RAI14, ZNF600, LGALS8, CMTR1, SLC25A44, KRABD2, ZNF570, RABEP2, MAPK14, APOC1, HIRA, KRT1, NCF4, PLEKHO2, HTT, RPS27, DAPL1, GTPBP10, EPHA1, NACC2, RNF130, PELI3, CRCP, CCDC9, AQR, OTUD7A, ARID1A, GNB4, GARIN2, NR4A1, CALCOCO1, SLC37A3, ARHGEF6, NIPBL, FBXO9, TENT4A, MBD6

Column: pcbi.1010761.s009.xlsx-Epi_GEMs-V3446
Genes (47): IQCN, IGHMBP2, FBXO34, MIEF1, NATD1, APOD, NADK, FAM13B, OCEL1, TIGD7, TAF8, ITIH5, PUS7L, DCP2, YOD1, USP19, PBRM1, PELI3, RBMXL1, C1QTNF3, ZNF880, BCL6, TMEM63A, AP1G2, AZI2, ZMYND8, KBTBD11, RASGEF1B, IGFBP3, IGFBP7, ALDH1A1, POLH, CSNK1G3, FNDC3A, SLC39A9, RLN2, METTL22, CUL3, DLG4, PYGL, ABHD10, MTG1, PRPF18, ZNF274, FCGR3A, RAP1GAP2, GABARAP

Column: pcbi.1010761.s009.xlsx-Epi_GEMs-V3447
Genes (43): DHRS1, SPG11, CASP10, ZNF879, ABCA4, MYSM1, ADAMDEC1, APAF1, FAM217B, CCSAP, AGO4, KCNQ1, TTL, DUSP10, RNGTT, PAQR6, CTSZ, CEPT1, CDKN2C, IER3, U2AF1L4, NFATC2, NF1, RPS6KB1, SNX27, KCTD13, BIRC5, LAMC1, PPP6R2, SNX14, H2BC5, MIA3, NIBAN2, ARHGAP18, MICB, MGST2, SNX30, COG3, TNPO3, TTC33, CTCF, NCR1, OASL

Column: pcbi.1010761.s009.xlsx-Epi_GEMs-V3448
Genes (45): MSMB, RTN1, RAP2C, VMO1, SYNJ2BP, NECAP1, AXIN1, EGFL6, PKN2, CMIP, AP5M1, HELZ2, AEBP2, GZMH, TTC38, SEC16A, C2CD3, TCF7L2, PDS5B, DGKQ, GAB3, CCDC144A, HMOX1, TMX3, VPS37B, ZNF766, RBM43, PNPT1, NBN, HCAR2, SAMD10, LRRC37B, ZNF280C, EME2, CCDC91, EPM2AIP1, TTC21A, FBXO41, KCTD18, PPP1R14B, TNXB, IL26, ANKRD44, RBKS, PLPP1

Column: pcbi.1010761.s009.xlsx-Epi_GEMs-V3449
Genes (44): GALNT6, IGSF8, SCN9A, ACCS, ZNF222, ZNF567, TRAPPC11, ARID1A, CRCP, GRK3, EGR1, LRRC58, ZNF738, SLC33A1, ACSS2, TPCN1, PIK3C2A, AOAH, MBD2, CNOT10, ZNF225, VPS26B, SLF1, LMBRD2, TDRD7, SEC23IP, BCL2L1, TTC33, MAML2, NPAT, ARMCX4, FBXL3, ZFP62, SEMA3C, CMIP, MT1H, CEBPD, JHY, ZNF641, PIGM, HMGCR, TRIP12, KCNN4, CBR4

Column: pcbi.1010761.s009.xlsx-Epi_GEMs-V3450
Genes (46): PTGER4, AHI1, NUDCD3, SH2B3, LIX1L, CARF, ZNF26, C11orf96, ERMP1, AMIGO2, ADAMTS10, RTP4, TPP2, RND3, RANBP2, MYCT1, ZNF169, SBSN, CDH23, VAMP1, GATAD2B, PSPC1, SEC23A, FLT4, USP6, PRPF3, CUL5, NRDE2, EGR1, COL15A1, DCAKD, CBFA2T3, STAM2, DUOXA2, ATXN7, ZMAT3, LAMB3, PRIMPOL, BACE2, LY6G5C, TRMT10B, ZNF689, WDR5B, ALDH5A1, BICRAL, LCE3D

Column: pcbi.1010761.s009.xlsx-Epi_GEMs-V3451
Genes (45): ESCO1, EMP1, RNF125, SERPINB9, SERPINF1, FLCN, DUS2, BCKDHA, CDH13, NKD2, TUBA1B, FBN2, RABEP2, TENT5C, PRRX1, PIGG, HPGDS, CCDC3, UBXN11, AGR2, JMJD6, ARID3B, HMGB2, ZNF329, SLPI, TSPAN1, MGP, MEX3C, GREM1, ST6GALNAC6, FOXJ2, CCDC136, RNF24, ISG15, DENND1A, PWWP2A, G0S2, STAT2, POLG2, PGAP1, SMIM8, BAZ2B, TRAPPC8, HGS, RAPGEF2

Column: pcbi.1010761.s009.xlsx-Epi_GEMs-V3452
Genes (40): ALG6, RTP4, RGS14, ACOX1, XRCC4, ENC1, CDADC1, NR5A2, ERRFI1, FCGR1A, LRRC8B, BEST1, RCOR3, ZXDC, TRAF6, ZNF276, OLFML2A, ACOT7, ZNF677, ELF4, C11orf96, TRMT13, SGF29, MAGEE1, PRKAA1, PRCD, ZNF484, VPS13C, LRRC8D, STC1, MIDN, ZNF2, TCF20, NUP160, PACS1, MBOAT1, ZBTB40, P4HTM, MED17, XRN1

Column: pcbi.1010761.s009.xlsx-Epi_GEMs-V3453
Genes (45): SLC25A36, SCLT1, GK5, FUT8, TMEM176A, MNT, RASGEF1B, ATG9A, INTS3, H4C3, U2AF1L4, TBKBP1, OPN3, DDX39B, TBC1D24, PPP1R35, GABPA, TMEM161B, RND1, CDC20, R3HDM1, ADPRM, GATAD2A, MED16, PCDH9, AREL1, TM7SF2, RBBP5, AHNAK2, EVI5, DMXL1, KCNQ1, PROX1, DDX10, LAMB3, ITCH, ARMC7, PCMTD2, ANKDD1A, FAM217B, ATAD2, ABHD13, NUDT17, C19orf33, DOCK9

Column: pcbi.1010761.s009.xlsx-Epi_GEMs-V3454
Genes (43): S100A16, HCFC1, ATP7A, NKAPD1, APOL2, PRMT2IP, SPMIP8, ASF1A, CFL2, NUAK1, ATXN7, H2AX, ITCH, SNX9, SETD2, TRMT13, LMTK2, RNF39, RMDN2, TLR6, PAPOLG, SLAIN1, FBLN5, PTCH1, GAB2, WDR54, JAK2, ZNF799, STARD3, PARP8, MYD88, ZNF559, GUCY1A1, MAP4K5, ZYG11B, MLH3, MATN2, TMCC3, SORT1, MED15, ADAT2, SS18L1, ST3GAL6

Column: pcbi.1010761.s009.xlsx-Epi_GEMs-V3455
Genes (41): MXI1, SRGAP3, TNKS2, MIS18BP1, BST1, KRT13, LIN7A, SGK3, THAP2, EPB42, SNTB2, SLCO2B1, IFNG, TAFA2, ADM, FAXDC2, MAN2B2, KBTBD8, FBXW8, IRGQ, ZNF484, PIBF1, CUL3, BRPF3, DCAF16, BTLA, MTMR12, IL3RA, FCSK, TMEM80, PAPPA, SLX4, CREM, NBPF9, RNF41, RABL2B, ADCK1, ZMIZ1, FEM1A, EBLN2, ADIRF

Column: pcbi.1010761.s009.xlsx-Epi_GEMs-V3456
Genes (45): NCOA4, ABCB7, NKD2, ADGRF1, GADD45A, DHX37, KLHL3, TOR1AIP1, LRRC28, TBC1D2B, VEZF1, TRAPPC9, SNCA, BTG1, DENND10, OXR1, RAB11FIP1, ANGPTL4, RHOQ, LPCAT1, DHX57, UBAP1L, PDK3, SLC4A7, ZNF282, INPP4B, USP35, BTN3A3, ZCCHC8, C2orf69, KIFC2, DGKQ, MGA, AKAP7, DHX34, VHL, BORCS5, NBPF9, ABCB4, SCAF4, NEU1, ID2, NLRP2, CD248, OSGIN2

Column: pcbi.1010761.s009.xlsx-Epi_GEMs-V3457
Genes (44): ZBTB20, VSIG1, TRIM58, ADAM17, EDN1, AKR1C1, VPS50, STEAP1, ATG9B, SIRT1, TAF3, GTPBP10, PCYT1A, CRY1, EDN2, HINFP, RASSF7, DCAF5, KLF11, FAM76A, FCGR1A, GAB1, TSPAN5, JSRP1, TAF4, EBF1, SMG6, TIE1, TOB2, YBEY, MINDY1, ETNK1, ZNF585B, NRF1, UBXN2A, MYCL, H2AX, WIPF2, PTGES, BAHD1, EPHA1, IL4R, CCDC88B, CENPV

Column: pcbi.1010761.s009.xlsx-Epi_GEMs-V3458
Genes (43): LRIG2, KANK3, SLAIN1, CTHRC1, CD74, BRCC3, MT1E, ZFP30, CTSK, MYL2, ADNP, NFATC1, SESN3, PLXDC1, SYNJ1, FOXK1, SDCBP2, ZBED2, GNB4, GRN, MON1B, SGMS2, EHBP1L1, FHIT, TLR2, CDK5R1, TCN2, CLOCK, BNIP3, HPS4, NCKAP5L, TRPM2, TASL, RALGDS, SIMC1, AKAP17A, LAMC2, CENPV, INPP4A, DIDO1, COG5, RNF169, GEMIN7

Column: pcbi.1010761.s009.xlsx-Epi_GEMs-V3459
Genes (44): NAMPT, TBC1D2B, B4GALT5, MED26, SCAMP1, MTHFR, C19orf38, FBXO41, LRRC25, CHML, TLE3, BICC1, NAPB, NOL12, SLC71A2, C3orf62, GZMB, MTERF1, RNF39, SLC11A1, CXCL17, DENND11, STIM2, MAP3K12, PIK3C3, C12orf75, INTS4, CAMK2D, CD52, CDK17, ZBTB18, RBM34, ARID2, ZNF821, TRAPPC11, NPLOC4, DNAJC5, ZNF432, TBK1, CFL2, JAM2, ADM, WDR44, DIS3

Column: pcbi.1010761.s009.xlsx-Epi_GEMs-V3460
Genes (42): KIAA0513, THAP2, CCL4, RENBP, TBP, FBXO46, NEXN, PCID2, LRP3, FBXW11, TRERF1, ACADSB, ANKFY1, DYNLL2, TPD52, TRMT2B, PTPN12, KIF3A, PDGFA, CD163, TCFL5, HUS1B, UBAP1L, PIGA, PITPNC1, ADAMTS4, POM121C, SPATA13, GCLM, TMEM168, PTX3, CCDC102B, SLC5A3, DGKD, CYP24A1, FHL3, FOXO1, WDR5B, SYS1, PAXIP1, EMB, VWA5A

Column: pcbi.1010761.s009.xlsx-Epi_GEMs-V3461
Genes (41): SLC38A9, BLVRB, SLC5A3, BIRC3, ABHD15, ZNF280C, SPTLC2, MYL5, HDAC10, SMAD3, ZNF836, TET2, STARD3, PTCRA, SYNE3, NINJ2, ZNF263, ABCC10, FBXO3, TUBB, LPAR2, PBRM1, RASSF3, DCTN4, PLCXD1, ADRB2, ARHGEF3, NEK5, TPRG1, PRXL2A, ING3, RNF122, AZI2, AGO1, VCL, ZNF37A, TMEM200A, TREM2, ANGPT2, U2AF1L4, CALCOCO1
